Paper: PMC4681883
Gene lists read by software from the paper's tables and supplementary files (Rummagene). Names were converted to human gene symbols, whatever the organism studied; row order is not kept.

Column: main.nxml--Gene
Caption: not shown. Higher expression of each of these genes was associated with worse survival (**Table 2**)  Differential Expression of PAM50 Genes Selected During 10 × Cross-Validation of Survival Analysis⁎KRT14KRT17CDH3PHGDHCCNE1TMEM45BSFRP1ACTR3BEXO1NAT1ERBB2MLPHCDCA1GRB7MIAMYCPGRFGFR4CXXC5FOXC1
Genes (20): ACTR3B, CCNE1, CDH3, CXXC5, ERBB2, EXO1, FGFR4, FOXC1, GRB7, KRT14, KRT17, MIA, MLPH, MYC, NAT1, NUF2, PGR, PHGDH, SFRP1, TMEM45B
